Gene lists read by software from the paper's tables and supplementary files (Rummagene). Names were converted to human gene symbols, whatever the organism studied; row order is not kept.

Genes (5): BCL2, CENPF, CCNB1, UBE2C, FOXM1
Column: mmc1.docx-0-Gene
Caption: Supplementary materials

Paper: PMC5506875
